Gene lists read by software from the paper's tables and supplementary files (Rummagene). Names were converted to human gene symbols, whatever the organism studied; row order is not kept.

Genes (5): P2RX7, PORCN, MAP2K1, IKBKB, MAP2K2
Column: pharmaceuticals-14-00183.nxml--Common_Name
Caption: the SwissTargetPrediction web-tool, performing the analysis on the two compounds. In Table 3 and **Table 4**  Protein target prediction for compound 22PORCNP2RX7MAP2K2MAP2K1IKBKB

Paper: PMC7996573
